Paper: PMC10940631
Gene lists read by software from the paper's tables and supplementary files (Rummagene). Names were converted to human gene symbols, whatever the organism studied; row order is not kept.

Column: 41420_2023_Article_1781.nxml-Table_1-Ubiquitin_enzymes
Genes (23): CUL3, FBXL20, FBXO22, FBXO8, HERC3, MAGI3, OTUB1, OTUB2, RBBP6, RNF2, RNF6, SMURF2, STUB1, TRIM21, TRIM65, UBE2J1, UCHL1, USP11, USP20, USP28, USP4, USP44, ZUP1

Column: 41420_2023_Article_1781.nxml-Table_1-Gene_name
Genes (17): ARHGAP35, EIF5A2, FBXL6, GSTP1, IRF4, MICALL2, MYC, PKM, PPP1CA, PSMD14, PTEN, RPL23A, RPS3, SIRT1, SOX4, TLE3, UBE2T
